Source: Rummagene, which extracts columns of genes from supplementary tables. Genes are given as human symbols even where the study used another organism, and not in the table's order.

Genes (46): ACOX1, APC, APOE, ARSL, ASAH1, BBS4, C2, C3, CLN5, COL4A5, CRYAB, CYP1B1, DCN, EBP, EFEMP1, ETHE1, FGFR2, FTL, GJA1, GLA, GLB1, GM2A, GNPAT, GSN, ITM2B, LRP2, MYOC, NDUFS7, NPHP3, NPHP4, PAFAH1B1, PEX1, PLP1, POMGNT1, POMT2, PRPF3, PRPF8, ROM1, SNX3, SOX2, TIMP3, TRIM37, TTC8, USH1C, VPS13B, WHRN
Column: 1471-2202-10-121.nxml--Gene
Caption: vision are known (NEIBank ref). Many of these have clinical effects on ON. Table **5**  Eye Disease Genes with ESTs in ONPLP1CRYABITM2BEFEMP1GJA1FGFR2DCNGSNAPCCOL4A5SOX2BBS4TTC8CLN5ARSEEBPVPS13BLRP2ETHE1GLATIMP3MYOCCYP1B1FTLNDUFS7ASAH1APOEC2C3SNX3PAFAH1B1GLB1TRIM37POMGNT1ACOX1PRPF8PRPF3ROM1GNPATNPHP3NPHP4GM2AUSH1CDFNB31POMT2PEX1

Paper: PMC2762980
